Paper: PMC12557934
Source: Rummagene, which extracts columns of genes from supplementary tables. Genes are given as human symbols even where the study used another organism, and not in the table's order.

Column: 12864_2025_Article_12143.nxml-Table_1-Gene
Genes (5): ACTN2, COMP, MLYCD, MPP3, RHOA
